Paper: PMC12270859
Gene lists read by software from the paper's tables and supplementary files (Rummagene). Names were converted to human gene symbols, whatever the organism studied; row order is not kept.

Column: Table1.xlsx-Supplementary_Table_1-Supplementary_Table_1_List_of_95_cancer-related_genes
Genes (94): ABCB1, ABCC4, AKT1, ALK, APC, ARAF, ATIC, ATM, BCL2L11, BRAF, C8orf34, CBR3, CDA, CDC5L, CDK4, CDKN2A, CMPK1, CTNNB1, CYBA, CYP19A1, DCK, DHFR, DPYD, DYNC2H1, EGFR, ERBB2, ERBB4, ERCC1, ERCC2, ESR1, ESR2, FBXW7, FGFR1, FGFR2, FGFR3, FOLR3, GALNT14, GGH, GNA11, GNAQ, GNAS, GSTP1, HRAS, IDH1, IDH2, KDM6A, KDR, KIT, KRAS, MAP2K1, MDM2, MET, MTHFR, MTOR, MTRR, MUC4, NCF4, NF1, NOS3, NOTCH1, NQO1, NRAS, NT5C2, NTRK1, NTRK2, NTRK3, PDGFRA, PIK3CA, PTCH1, PTEN, RAC2, RB1, RET, ROS1, RRM1, SEMA3C, SLC19A1, SLC29A1, SMAD4, SMO, SOD2, SPOP, STK11, TENT4A, TP53, TPMT, TSC1, TSC2, TYMS, UGT1A1, UMPS, VHL, XPC, XRCC1
